Paper: PMC4635852 (part 1 of 2)
Gene lists read by software from the paper's tables and supplementary files (Rummagene). Names were converted to human gene symbols, whatever the organism studied; row order is not kept.

Column: Data_Sheet_1.XLSX-Supplementary_Table_2-Supplementary_Table_2_-_Gene_Lists_for_CORE_TCMR01_TCMR02
Caption: Click here for additional data file
Genes (101): A1CF, ACADSB, ACAT1, ACTN1, AFTPH, ALDH6A1, ALDOB, ANKRD46, APMAP, ARPC1B, ARPC2, B2M, BHMT, BHMT2, BTN3A2, C1R, C1S, CASP1, CD47, CD53, CKAP4, CLIC1, CRTC3, CTSS, DAB2, DDC, DIP2C, DPYSL2, DRAM2, DTX3L, EMP1, FEZ2, FNIP2, GATM, GLS, GLYAT, GM2A, GPR160, HCLS1, HLA-A, HLA-B, HLA-C, HLA-DMA, HLA-DMB, HLA-DPA1, HLA-DPB1, HLA-DRA, HLA-DRB1, HLA-E, HLA-F, HLA-G, HPD, IFI16, IFI27, IFITM1, IKBKB, JPT1, KL, LAPTM5, LUM, LYZ, MACROH2A1, MARCKS, MME, MYL6, NMI, NSMAF, PALS1, PBLD, PCYOX1, PDIA6, PFKP, PIK3IP1, PSMB8, PSME1, RCC2, RNASET2, RPA1, RPS19, RSU1, S100A11, SEL1L3, SERPING1, SGPL1, SLC23A1, SMYD2, SRGN, SRI, STAT1, TGFBI, TGFBR3, TIMP1, TMSB10, TPBG, TRIM22, TRIOBP, TUBA1A, TUBA1B, UGT2B28, VOPP1, WBP1L

Column: Data_Sheet_1.XLSX-Supplementary_Table_2-Unnamed_1
Caption: Click here for additional data file
Genes (144): ABHD6, ACAA1, ACSF2, ADAR, ADI1, AK2, AK4, AKR7A2, AKR7A3, ALDH1L1, ALDH7A1, AQP7, ARHGDIB, ATP6V1G2, BASP1, BNIP3, BPHL, BST2, CAT, CBFB, CDC42SE2, CFAP68, CIDEB, CIRBP, CLRN3, CLU, COL1A1, COL1A2, COL3A1, COL6A3, CRYL1, DAO, DDR1, DIO1, DKC1, DUSP22, ECH1, ENPEP, EPB41L2, ESYT1, ETFB, FABP1, FMO1, FN1, FSTL1, FTL, GALM, GBA3, GIMAP4, GPD1, GPX3, GRHPR, GRPEL1, GYG1, H3-3A, HADH, HAO2, HGSNAT, HMGCL, HNRNPM, HSD17B14, IDH1, IFITM2, IFNGR1, IMPA2, ITPRIPL2, KDM2A, KHK, KPNB1, LEPROTL1, LGALS1, LGALS3BP, LRP2, LXN, MAP4, MBP, MED28, MESD, MIOX, MSRA, MT1F, MT1G, MT1H, MT1HL1, MTFR1, NAGK, NIPSNAP1, NOTCH2, NQO2, NUB1, OSMR, P4HA2, PAH, PCK1, PCK2, PDZK1IP1, PEPD, PGRMC1, PHF11, PIPOX, POLR2C, PPP1R16A, PRDX3, PSAT1, PTMA, RAB13, RBM17, RFX5, RIDA, RNF144B, RNF145, RNF149, RNPS1, SERP1, SET, SFPQ, SHC1, SHISA5, SLC13A3, SLC22A6, SLC25A36, SLC37A4, SLC4A4, SLC6A13, SLC7A9, SMIM24, SORD, STAT3, STRADB, TARDBP, TBCB, THBS2, TMCO1, TMEM87A, TMSB4X, UBE2A, UBE2E1, UPB1, VCAN, WASF2, WDR82, WFDC2, XPNPEP2, ZDHHC7

Column: Data_Sheet_1.XLSX-Supplementary_Table_2-Unnamed_2
Caption: Click here for additional data file
Genes (138): ABRACL, ANKIB1, ANXA2, ANXA4, AP2B1, ARPC3, ARPC5, ASPA, ATL2, BTN3A1, BUD31, C1QA, C1QB, C1QC, C3AR1, CARS1, CCL5, CCND3, CD163, CD63, CHTOP, CLIC5, CLPTM1, COL18A1, COMMD6, CTSC, CYRIB, DEGS1, DERL1, DIMT1, DNAJB9, DUT, EDF1, EIF4E2, EMCN, FAM32A, FBLIM1, FCER1G, FGD2, FGF1, FGL2, FKBP11, GABBR1, GBP1, GBP2, GK, GNG11, HAPSTR1, HARS2, HSBP1, HTATIP2, IFI30, IRF9, ISG15, ITGB2, ITM2C, KPNA2, KRT10, KRT19, LAMC1, LSM1, LSM7, MAFB, METTL9, MGAT4B, MGLL, MMP7, MOAP1, MRAS, MRC1, MS4A4A, MS4A6A, MTARC2, MX1, MXRA7, MYL6B, MYOF, NCOA7, NEBL, PANK1, PBX1, PDGFRA, PICALM, PIGR, PIK3AP1, PLAAT4, PLEKHA5, PLPP3, PLSCR1, PMP22, POP5, PSMA6, PSMB9, PSMD2, PSME2, PXDN, RAB2A, RAC2, RAN, RDH10, RPL12, RPL13, RPL35A, RPS3, RPS8, S100A10, S100A4, SAMHD1, SAP18, SARNP, SEC11A, SEC11C, SH3BGRL3, SMARCA4, SNAPC5, SOCS2, SPOCK1, STARD3NL, STAT2, STAU1, TALDO1, TGM2, TGOLN2, TMEM140, TMEM243, TNC, TNFAIP2, TPD52L1, TPM1, TXNL1, TYROBP, UBE2D4, UBE2L6, UNC119B, VEGFA, VPS45, WARS1, ZYG11B

Column: Data_Sheet_1.XLSX-Supplementary_Table_4-Halloran_JCI_2010
Caption: Click here for additional data file
Genes (849): ABCC1, ABCC3, ABHD14A, ABHD6, ACAA1, ACAD11, ACAT1, ACKR1, ACOT13, ACOT4, ACOT6, ACOX2, ACSBG2, ACSL5, ACTG1, ACTN1, ACTR2, ACTR3, ACY3, ADAM10, ADAM12, ADAMTS1, ADGRG1, ADGRV1, ADI1, ADRB1, AEBP1, AFM, AFTPH, AGFG1, AGPAT3, AGRN, AGXT, AHCY, AHNAK, AHR, AIDA, AKAP19, ALAD, ALDH2, ALDH3A2, ALDH5A1, ALDH9A1, ALOX5, ALPK3, AMOTL1, AMT, ANKS1B, ANKS4B, ANXA1, ANXA2, ANXA3, ANXA9, AP1S3, AP2B1, APAF1, APOH, APOL1, APOL4, APOL6, APOM, APP, AQP7, ARL4C, ARL6IP5, ARPC1B, ARPC5, ARRDC4, ARSF, ASAP1, ASB15, ASB9, ASCC3, ASNS, ASPA, ASPDH, ATG16L2, ATL3, ATP10D, ATP12A, ATP1B2, ATP6V0D2, ATP6V1B1, ATP6V1G2, ATP6V1G3, ATXN7L1, AXIN2, AXL, BAIAP2L2, BAX, BBOF1, BCL3, BCL6, BGN, BICD1, BMP1, BMP2, BPHL, BPNT2, BTBD7, BTD, C11orf71, C12orf75, C1QA, C1QTNF3, C1R, C1RL, C1S, C1orf216, C1orf53, C2CD4A, C3, CA10, CA12, CA2, CALCRL, CALU, CAMK2G, CAPN6, CAPZB, CARD6, CASP1, CASP3, CASP4, CASP6, CAST, CAT, CAV1, CAV2, CAVIN1, CAVIN3, CBFB, CCDC9B, CCL2, CCN1, CD151, CD163, CD24, CD47, CD55, CD59, CD83, CD93, CDC42SE2, CDC7, CDCP1, CDH11, CDH3, CDH6, CDHR2, CDHR5, CDK2AP2, CDKN1A, CEBPB, CEBPD, CEMIP2, CES3, CFAP263, CFAP68, CFAP96, CFB, CFH, CHIC2, CHPT1, CHST9, CHSY1, CIDEB, CIMAP1B, CKAP4, CKLF, CLCNKB, CLDN1, CLDN4, CLIC1, CLIC6, CLU, CMBL, CMTM3, CMTM6, CNDP1, CNNM2, CNPY3, COL15A1, COL1A1, COL1A2, COL3A1, COL4A1, COL4A2, COL5A1, COL5A2, COL6A3, COLEC11, CORO1C, CPD, CPVL, CRABP1, CREB5, CRIP2, CRISPLD1, CRISPLD2, CRYL1, CSGALNACT1, CTHRC1, CTSD, CTSV, CTTNBP2NL, CTXN3, CUL5, CWH43, CXCL1, CXCL16, CXCL2, CXCL6, CYB5A, CYBRD1, CYP11B2, CYP3A4, CYP46A1, CYP4F12, DACT1, DAGLB, DAO, DBN1, DCBLD1, DCBLD2, DCDC2, DDB2, DDX3X, DENND2B, DEPP1, DHDH, DHRS3, DIP2C, DKK3, DLGAP2, DNAJA4, DNAJC10, DNMT3L, DPF3, DPY19L1, DRC11, DSC2, DSE, DTX3L, DUSP6, DYRK2, EAF2, ECHDC3, ECI2, ECSCR, EDN1, EFEMP1, EFHC1, EFHC2, EIF4A1, EIF4A2, ELF1, ELF3, ELF4, EMILIN2, EMP1, ENC1, ENTPD1, EPB41L2, EPHA2, EPM2A, ERFE, ERGIC1, ESPN, ETFB, ETNPPL, ETS2, ETV6, EVA1C, EYA2, F11, F2R, FABP1, FAM110B, FAM151A, FAM20A, FAP, FBLIM1, FBN1, FBP1, FCGR2A, FCRLB, FGFR1, FGG, FHL2, FKBP14, FLNA, FLOT2, FN1, FNDC1, FNDC3B, FOSL2, FSCN1, FSTL1, FUT3, FUT4, FUT8, GABRE, GAL3ST1, GALM, GALNT1, GALNT16, GARRE1, GBP2, GEM, GGACT, GGT6, GJA1, GK, GLI3, GLIPR1, GLIPR2, GLIS3, GLOD5, GLTPD2, GLYCTK, GNG11, GNL3, GOLT1B, GPC4, GPHRA, GPT2, GPX1, GPX8, GREB1, GRHPR, GSTA1, GSTA3, GXYLT2, GYPA, HAAO, HAGH, HAO2, HAVCR1, HIF1A, HIKESHI, HINT2, HKDC1, HLA-G, HNF4A, HOPX, HOXB8, HRG, HRH1, HS3ST1, HSD11B2, HSD17B14, HSPA6, HSPB8, HSPG2, HTR2B, IDH1, IDNK, IER3, IFI16, IFITM1, IFITM2, IFITM3, IFNGR1, IGDCC4, IL13RA1, IL15, IL1R1, INHBA, INPP5J, INSR, ITGA3, ITGA9, ITGB1, ITGB3, ITGB6, ITGB8, ITGBL1, ITPR3, ITPRIPL2, IVD, JAZF1, JPT1, JUN, KBTBD2, KCNE3, KCNH6, KCNIP4, KCNK10, KCNT2, KCTD12, KDELR3, KDM5B, KHK, KITLG, KLC1, KLF10, KLF15, KLF3, KLF6, KLF7, KLF9, KLHL29, KLK1, KNG1, KPNA2, KRT18, KRT19, KRT7, KRT8, KSR1, KYNU, LAMA2, LAMA3, LAMA4, LAMB1, LAMC1, LAMC2, LAPTM4B, LAYN, LCN2, LDHD, LDLRAD3, LDLRAD4, LEPR, LEPROT, LGALS1, LIF, LIMA1, LIME1, LIMK2, LIN52, LIX1, LMCD1, LMO4, LOXL1, LOXL2, LPCAT1, LPGAT1, LRRC43, LRRN4, LTF, LUM, LURAP1L, LXN, LYPD1, MACF1, MAEL, MAFF, MAP1B, MAP4K4, MAPT, MARCKS, MARCKSL1, MAST4, MCAM, MCL1, MDK, MEGF11, MET, MEX3D, MFAP2, MFAP3, MFSD6, MGP, MICAL2, MICALL2, MIDN, MIOX, MLXIPL, MMD, MME, MMP7, MORN4, MOXD1, MPZL1, MPZL2, MS4A6A, MS4A7, MSR1, MSRA, MTCL1, MTHFD1L, MTHFS, MYADM, MYC, MYCN, MYOF, NAGS, NAMPT, NBL1, NDRG1, NECAB2, NEDD4L, NETO2, NFE2L3, NFKBIZ, NHERF4, NHSL1, NICOL1, NID1, NID2, NIPSNAP1, NMI, NMT2, NNMT, NPC1, NPDC1, NR1I3, NRP1, NSD2, NSMAF, NTM, NUAK1, NXPH2, OGFRL1, OSMR, P4HA2, PAK2, PALLD, PANK1, PANX1, PAPPA, PARP9, PCBP2, PCK2, PCLAF, PDK2, PDLIM1, PDLIM4, PDXP, PEA15, PECAM1, PEPD, PFKP, PGAP4, PGM2, PGM2L1, PGPEP1, PHLDA1, PHPT1, PIGR, PIK3AP1, PKLR, PLCB4, PLCH2, PLD1, PLEKHA5, PLEKHA6, PLG, PLIN3, PLK2, PLPP2, PLSCR1, PLXNA1, PM20D1, PMEPA1, PMP22, PNMA2, PNMA6A, PNPLA3, POGLUT2, PON2, PPFIBP1, PPIC, PPP1R14B, PPP1R16B, PPP1R3E, PPP3R1, PRICKLE1, PRKCZ, PRKD2, PRLR, PROCR, PRODH2, PROM1, PROSER2, PRSS23, PSD3, PSMB10, PSMB8, PTBP3, PTGER2, PTGFRN, PTGR1, PTMA, PTP4A1, PTPN12, PTPRE, PTPRN2, PTX3, PURB, PXDN, PXMP2, PYGL, QPCT, R3HDM4, RAB11FIP3, RAB27A, RAB31, RAB34, RALYL, RAPGEF5, RARRES1, RASAL2, RASD1, RBFOX2, RBM12, RCN1, RDH12, RELL1, REN, RGS7, RHBG, RHCG, RHOB, RHOJ, RND3, RNF144B, RNF149, RNF182, RNF213, RPL10, RRAD, RTP4, RTTN, RUNX1, S100A10, S100A11, S100A13, S100A2, S100A6, SACK1D, SAMD4A, SAMHD1, SAP30, SAP30L, SARDH, SASH1, SAT2, SBSPON, SDC3, SELE, SELENBP1, SELP, SEMA4B, SEPTIN8, SERPINA3, SERPINA4, SERPINA5, SERPINA6, SERPINE1, SERPINE2, SERPING1, SERPINH1, SETD3, SEZ6L2, SFRP1, SFXN1, SFXN2, SHC1, SHMT1, SHROOM1, SINHCAF, SKAP2, SLC12A3, SLC12A6, SLC13A2, SLC16A10, SLC16A3, SLC22A13, SLC22A23, SLC22A6, SLC23A3, SLC25A34, SLC25A37, SLC25A42, SLC26A2, SLC27A3, SLC28A1, SLC2A10, SLC2A12, SLC2A4RG, SLC2A9, SLC31A1, SLC34A2, SLC34A3, SLC35F5, SLC35G2, SLC43A3, SLC4A9, SLC51A, SLC5A11, SLC6A19, SLC6A6, SLC9D1, SLCO3A1, SLPI, SMARCD3, SNAPC1, SOAT1, SOCS3, SOD2, SORCS1, SOX15, SOX4, SOX9, SPAG1, SPARC, SPATS2L, SPIDR, SPON2, SPP1, SRPX2, SSBP4, SSR1, ST3GAL1, ST7, STAB1, STAT1, STAU1, STC2, STEAP4, STING1, STRA6, STS, SUCLG1, SUGCT, SULF1, SULT1C4, SUSD2, SUSD3, SYNC, SYNJ2, SYT11, TAF1A, TAGLN2, TAX1BP3, TBC1D13, TCEA3, TCIM, TEAD2, TEAD4, TES, TESC, TFPI, TFPI2, TG, TGFB2, TGFBI, TGFBR2, TGIF1, TGM2, THBS1, THBS2, THEM6, THY1, TICAM2, TIGAR, TIMP1, TKFC, TKT, TLE1, TLR1, TLR2, TLR4, TM4SF1, TM4SF18, TM4SF5, TM6SF1, TMED4, TMEM132E, TMEM174, TMEM52B, TMEM87B, TMSB10, TMT1A, TMTC2, TMX1, TNC, TNFAIP2, TNFRSF10B, TNFRSF12A, TNFRSF1A, TNFSF10, TPBG, TPCN1, TPK1, TPM1, TPM4, TPRG1L, TPST1, TRAM1, TRAM2, TREH, TRIM10, TRIM22, TRIM38, TRIM59, TRIO, TRIOBP, TRNP1, TRPM6, TSPAN4, TSPO, TTC36, TTC39A, TTL, TUBA1A, TUBA1B, TUBB, TUBB6, TUSC3, TYMP, TYRO3, UBE2Q2, UBTD2, UGCG, UHRF1, UNC5CL, UNC93B1, UPB1, UPP1, USP2, VASH1, VCAM1, VCAN, VDR, VEGFA, VIM, VMP1, VSIG4, VWF, WDR72, WFDC2, WNK4, XPNPEP2, YAP1, YBX3, YWHAH, YWHAZ, ZCCHC24, ZFP36L1, ZGPAT, ZMAT3, ZMYM4, ZNF532, ZYG11A, ZYX

Column: Data_Sheet_1.XLSX-Supplementary_Table_4-CORE
Caption: Click here for additional data file
Genes (915): A1CF, ABCC1, ABCC3, ABHD14A, ABHD6, ACAA1, ACAD11, ACADSB, ACAT1, ACKR1, ACOT13, ACOT4, ACOT6, ACOX2, ACSBG2, ACSL5, ACTG1, ACTN1, ACTR2, ACTR3, ACY3, ADAM10, ADAM12, ADAMTS1, ADGRG1, ADGRV1, ADI1, ADRB1, AEBP1, AFM, AFTPH, AGFG1, AGPAT3, AGRN, AGXT, AHCY, AHNAK, AHR, AIDA, AKAP19, ALAD, ALDH2, ALDH3A2, ALDH5A1, ALDH6A1, ALDH9A1, ALDOB, ALOX5, ALPK3, AMOTL1, AMT, ANKRD46, ANKS1B, ANKS4B, ANXA1, ANXA2, ANXA3, ANXA9, AP1S3, AP2B1, APAF1, APMAP, APOH, APOL1, APOL4, APOL6, APOM, APP, AQP7, ARL4C, ARL6IP5, ARPC1B, ARPC2, ARPC5, ARRDC4, ARSF, ASAP1, ASB15, ASB9, ASCC3, ASNS, ASPA, ASPDH, ATG16L2, ATL3, ATP10D, ATP12A, ATP1B2, ATP6V0D2, ATP6V1B1, ATP6V1G2, ATP6V1G3, ATXN7L1, AXIN2, AXL, B2M, BAIAP2L2, BAX, BBOF1, BCL3, BCL6, BGN, BHMT, BHMT2, BICD1, BMP1, BMP2, BPHL, BPNT2, BTBD7, BTD, BTN3A2, C11orf71, C12orf75, C1QA, C1QTNF3, C1R, C1RL, C1S, C1orf216, C1orf53, C2CD4A, C3, CA10, CA12, CA2, CALCRL, CALU, CAMK2G, CAPN6, CAPZB, CARD6, CASP1, CASP3, CASP4, CASP6, CAST, CAT, CAV1, CAV2, CAVIN1, CAVIN3, CBFB, CCDC9B, CCL2, CCN1, CD151, CD163, CD24, CD47, CD53, CD55, CD59, CD83, CD93, CDC42SE2, CDC7, CDCP1, CDH11, CDH3, CDH6, CDHR2, CDHR5, CDK2AP2, CDKN1A, CEBPB, CEBPD, CEMIP2, CES3, CFAP263, CFAP68, CFAP96, CFB, CFH, CHIC2, CHPT1, CHST9, CHSY1, CIDEB, CIMAP1B, CKAP4, CKLF, CLCNKB, CLDN1, CLDN4, CLIC1, CLIC6, CLU, CMBL, CMTM3, CMTM6, CNDP1, CNNM2, CNPY3, COL15A1, COL1A1, COL1A2, COL3A1, COL4A1, COL4A2, COL5A1, COL5A2, COL6A3, COLEC11, CORO1C, CPD, CPVL, CRABP1, CREB5, CRIP2, CRISPLD1, CRISPLD2, CRTC3, CRYL1, CSGALNACT1, CTHRC1, CTSD, CTSS, CTSV, CTTNBP2NL, CTXN3, CUL5, CWH43, CXCL1, CXCL16, CXCL2, CXCL6, CYB5A, CYBRD1, CYP11B2, CYP3A4, CYP46A1, CYP4F12, DAB2, DACT1, DAGLB, DAO, DBN1, DCBLD1, DCBLD2, DCDC2, DDB2, DDC, DDX3X, DENND2B, DEPP1, DHDH, DHRS3, DIP2C, DKK3, DLGAP2, DNAJA4, DNAJC10, DNMT3L, DPF3, DPY19L1, DPYSL2, DRAM2, DRC11, DSC2, DSE, DTX3L, DUSP6, DYRK2, EAF2, ECHDC3, ECI2, ECSCR, EDN1, EFEMP1, EFHC1, EFHC2, EIF4A1, EIF4A2, ELF1, ELF3, ELF4, EMILIN2, EMP1, ENC1, ENTPD1, EPB41L2, EPHA2, EPM2A, ERFE, ERGIC1, ESPN, ETFB, ETNPPL, ETS2, ETV6, EVA1C, EYA2, F11, F2R, FABP1, FAM110B, FAM151A, FAM20A, FAP, FBLIM1, FBN1, FBP1, FCGR2A, FCRLB, FEZ2, FGFR1, FGG, FHL2, FKBP14, FLNA, FLOT2, FN1, FNDC1, FNDC3B, FNIP2, FOSL2, FSCN1, FSTL1, FUT3, FUT4, FUT8, GABRE, GAL3ST1, GALM, GALNT1, GALNT16, GARRE1, GATM, GBP2, GEM, GGACT, GGT6, GJA1, GK, GLI3, GLIPR1, GLIPR2, GLIS3, GLOD5, GLS, GLTPD2, GLYAT, GLYCTK, GM2A, GNG11, GNL3, GOLT1B, GPC4, GPHRA, GPR160, GPT2, GPX1, GPX8, GREB1, GRHPR, GSTA1, GSTA3, GXYLT2, GYPA, HAAO, HAGH, HAO2, HAVCR1, HCLS1, HIF1A, HIKESHI, HINT2, HKDC1, HLA-A, HLA-B, HLA-C, HLA-DMA, HLA-DMB, HLA-DPA1, HLA-DPB1, HLA-DRA, HLA-DRB1, HLA-E, HLA-F, HLA-G, HNF4A, HOPX, HOXB8, HPD, HRG, HRH1, HS3ST1, HSD11B2, HSD17B14, HSPA6, HSPB8, HSPG2, HTR2B, IDH1, IDNK, IER3, IFI16, IFI27, IFITM1, IFITM2, IFITM3, IFNGR1, IGDCC4, IKBKB, IL13RA1, IL15, IL1R1, INHBA, INPP5J, INSR, ITGA3, ITGA9, ITGB1, ITGB3, ITGB6, ITGB8, ITGBL1, ITPR3, ITPRIPL2, IVD, JAZF1, JPT1, JUN, KBTBD2, KCNE3, KCNH6, KCNIP4, KCNK10, KCNT2, KCTD12, KDELR3, KDM5B, KHK, KITLG, KL, KLC1, KLF10, KLF15, KLF3, KLF6, KLF7, KLF9, KLHL29, KLK1, KNG1, KPNA2, KRT18, KRT19, KRT7, KRT8, KSR1, KYNU, LAMA2, LAMA3, LAMA4, LAMB1, LAMC1, LAMC2, LAPTM4B, LAPTM5, LAYN, LCN2, LDHD, LDLRAD3, LDLRAD4, LEPR, LEPROT, LGALS1, LIF, LIMA1, LIME1, LIMK2, LIN52, LIX1, LMCD1, LMO4, LOXL1, LOXL2, LPCAT1, LPGAT1, LRRC43, LRRN4, LTF, LUM, LURAP1L, LXN, LYPD1, LYZ, MACF1, MACROH2A1, MAEL, MAFF, MAP1B, MAP4K4, MAPT, MARCKS, MARCKSL1, MAST4, MCAM, MCL1, MDK, MEGF11, MET, MEX3D, MFAP2, MFAP3, MFSD6, MGP, MICAL2, MICALL2, MIDN, MIOX, MLXIPL, MMD, MME, MMP7, MORN4, MOXD1, MPZL1, MPZL2, MS4A6A, MS4A7, MSR1, MSRA, MTCL1, MTHFD1L, MTHFS, MYADM, MYC, MYCN, MYL6, MYOF, NAGS, NAMPT, NBL1, NDRG1, NECAB2, NEDD4L, NETO2, NFE2L3, NFKBIZ, NHERF4, NHSL1, NICOL1, NID1, NID2, NIPSNAP1, NMI, NMT2, NNMT, NPC1, NPDC1, NR1I3, NRP1, NSD2, NSMAF, NTM, NUAK1, NXPH2, OGFRL1, OSMR, P4HA2, PAK2, PALLD, PALS1, PANK1, PANX1, PAPPA, PARP9, PBLD, PCBP2, PCK2, PCLAF, PCYOX1, PDIA6, PDK2, PDLIM1, PDLIM4, PDXP, PEA15, PECAM1, PEPD, PFKP, PGAP4, PGM2, PGM2L1, PGPEP1, PHLDA1, PHPT1, PIGR, PIK3AP1, PIK3IP1, PKLR, PLCB4, PLCH2, PLD1, PLEKHA5, PLEKHA6, PLG, PLIN3, PLK2, PLPP2, PLSCR1, PLXNA1, PM20D1, PMEPA1, PMP22, PNMA2, PNMA6A, PNPLA3, POGLUT2, PON2, PPFIBP1, PPIC, PPP1R14B, PPP1R16B, PPP1R3E, PPP3R1, PRICKLE1, PRKCZ, PRKD2, PRLR, PROCR, PRODH2, PROM1, PROSER2, PRSS23, PSD3, PSMB10, PSMB8, PSME1, PTBP3, PTGER2, PTGFRN, PTGR1, PTMA, PTP4A1, PTPN12, PTPRE, PTPRN2, PTX3, PURB, PXDN, PXMP2, PYGL, QPCT, R3HDM4, RAB11FIP3, RAB27A, RAB31, RAB34, RALYL, RAPGEF5, RARRES1, RASAL2, RASD1, RBFOX2, RBM12, RCC2, RCN1, RDH12, RELL1, REN, RGS7, RHBG, RHCG, RHOB, RHOJ, RNASET2, RND3, RNF144B, RNF149, RNF182, RNF213, RPA1, RPL10, RPS19, RRAD, RSU1, RTP4, RTTN, RUNX1, S100A10, S100A11, S100A13, S100A2, S100A6, SACK1D, SAMD4A, SAMHD1, SAP30, SAP30L, SARDH, SASH1, SAT2, SBSPON, SDC3, SEL1L3, SELE, SELENBP1, SELP, SEMA4B, SEPTIN8, SERPINA3, SERPINA4, SERPINA5, SERPINA6, SERPINE1, SERPINE2, SERPING1, SERPINH1, SETD3, SEZ6L2, SFRP1, SFXN1, SFXN2, SGPL1, SHC1, SHMT1, SHROOM1, SINHCAF, SKAP2, SLC12A3, SLC12A6, SLC13A2, SLC16A10, SLC16A3, SLC22A13, SLC22A23, SLC22A6, SLC23A1, SLC23A3, SLC25A34, SLC25A37, SLC25A42, SLC26A2, SLC27A3, SLC28A1, SLC2A10, SLC2A12, SLC2A4RG, SLC2A9, SLC31A1, SLC34A2, SLC34A3, SLC35F5, SLC35G2, SLC43A3, SLC4A9, SLC51A, SLC5A11, SLC6A19, SLC6A6, SLC9D1, SLCO3A1, SLPI, SMARCD3, SMYD2, SNAPC1, SOAT1, SOCS3, SOD2, SORCS1, SOX15, SOX4, SOX9, SPAG1, SPARC, SPATS2L, SPIDR, SPON2, SPP1, SRGN, SRI, SRPX2, SSBP4, SSR1, ST3GAL1, ST7, STAB1, STAT1, STAU1, STC2, STEAP4, STING1, STRA6, STS, SUCLG1, SUGCT, SULF1, SULT1C4, SUSD2, SUSD3, SYNC, SYNJ2, SYT11, TAF1A, TAGLN2, TAX1BP3, TBC1D13, TCEA3, TCIM, TEAD2, TEAD4, TES, TESC, TFPI, TFPI2, TG, TGFB2, TGFBI, TGFBR2, TGFBR3, TGIF1, TGM2, THBS1, THBS2, THEM6, THY1, TICAM2, TIGAR, TIMP1, TKFC, TKT, TLE1, TLR1, TLR2, TLR4, TM4SF1, TM4SF18, TM4SF5, TM6SF1, TMED4, TMEM132E, TMEM174, TMEM52B, TMEM87B, TMSB10, TMT1A, TMTC2, TMX1, TNC, TNFAIP2, TNFRSF10B, TNFRSF12A, TNFRSF1A, TNFSF10, TPBG, TPCN1, TPK1, TPM1, TPM4, TPRG1L, TPST1, TRAM1, TRAM2, TREH, TRIM10, TRIM22, TRIM38, TRIM59, TRIO, TRIOBP, TRNP1, TRPM6, TSPAN4, TSPO, TTC36, TTC39A, TTL, TUBA1A, TUBA1B, TUBB, TUBB6, TUSC3, TYMP, TYRO3, UBE2Q2, UBTD2, UGCG, UGT2B28, UHRF1, UNC5CL, UNC93B1, UPB1, UPP1, USP2, VASH1, VCAM1, VCAN, VDR, VEGFA, VIM, VMP1, VOPP1, VSIG4, VWF, WBP1L, WDR72, WFDC2, WNK4, XPNPEP2, YAP1, YBX3, YWHAH, YWHAZ, ZCCHC24, ZFP36L1, ZGPAT, ZMAT3, ZMYM4, ZNF532, ZYG11A, ZYX
